Source: Rummagene, which extracts columns of genes from supplementary tables. Genes are given as human symbols even where the study used another organism, and not in the table's order.

Genes (5): CD14, CD34, CXCR4, HR, PROM1
Column: 10456_2019_Article_9666.nxml--Cell_population

Paper: PMC6652783
